Paper: PMC9532437
Source: Rummagene, which extracts columns of genes from supplementary tables. Genes are given as human symbols even where the study used another organism, and not in the table's order.

Column: 41392_2022_1150_MOESM12_ESM.xlsx-Table_S3-Unnamed_1
Caption: separate subclusters, indicating significant ITH at the transcriptome level (Fig. 3a and Supplementary Fig. **S3**)  Supplementary Table S3
Genes (770): AAMDC, ACAA2, ACTR3B, ACYP1, ADA, ADAM28, ADCYAP1, ADGRB3, ADIRF, ADM, AGMO, AGPAT2, AGR2, AK2, AKAP12, AKR1A1, ALCAM, ALDOA, ANKRD17, ANP32E, ANXA1, ANXA2, ANXA2R, ANXA5, AOPEP, APLP2, APOD, ARB2A, ARG2, ARL4D, ARMCX3, ASCL1, ASS1, ATF3, ATOH7, ATP1B1, ATP1B3, ATP2C1, ATP4B, ATP5F1A, ATP5MC3, ATP5MK, ATP6V0D1, ATP8B1, ATXN7L3B, AURKB, AVP, AZGP1, B2M, BANF1, BCL11A, BIK, BIRC5, BMP7, BMP8A, BNIP3, BPIFA1, BPIFB1, BRIX1, BSPRY, BTF3L4, BTG1, BTN3A2, BUB3, C12orf57, C2, C2CD4B, C6orf62, CA9, CADM1, CALCA, CALD1, CALM1, CALM3, CALML3, CALML5, CAMK1D, CAP1, CAPS, CARHSP1, CBX1, CCDC34, CCDC39, CCK, CCL5, CCN2, CCT3, CCT8, CD164, CD24, CD320, CD63, CD74, CD82, CD9, CDADC1, CDK4, CDKAL1, CEACAM5, CEACAM6, CEBPD, CENPW, CEP135, CEP15, CEP41, CFAP298, CFH, CFHR1, CFL1, CGA, CHCHD6, CHGA, CHIC2, CHMP2A, CITED1, CKB, CKLF, CKS2, CLDN5, CLDN9, CLOCK, CLU, CMAS, CNFN, CNN2, CNOT7, CNRIP1, COL14A1, COL1A2, COMT, COTL1, COX17, COX4I1, COX6C, COX7C, COX8A, CPM, CRABP1, CRABP2, CREG1, CRIP1, CRYAB, CRYBG3, CSRP2, CST3, CSTF3, CTSC, CTSV, CTTNBP2, CXCL10, CXCL14, CYB5A, CYB5D2, CYB5R3, CYYR1, DACH1, DAPL1, DBI, DCTPP1, DCUN1D4, DCX, DDAH2, DDC, DDIT4, DDX11, DDX24, DEGS1, DEPP1, DES, DGKH, DHRS7, DIO2, DLGAP5, DLK1, DLX5, DLX6, DNAJB1, DNAJC10, DPYSL3, DSC2, DSG2, DSG3, DSP, DUSP10, DUSP23, DYNC2I1, DYNLL1, DYNLRB1, EBPL, ECM1, EEF1B2, EEF1D, EFNA1, EHF, EHMT1, EID1, EIF1, EIF4A3, EIF4EBP1, EIF5, ELF3, EMP2, ENC1, ENO1, ENY2, EPCAM, EPSTI1, ERICH5, ESYT2, ETS2, EXOC1, EXTL3, FABP5, FABP7, FAM111B, FAM178B, FAM234A, FAM3B, FBLN1, FBXW7, FDFT1, FGD3, FGL1, FILIP1L, FIP1L1, FN1, FNDC3A, FOS, FOXA2, FOXI1, FXYD3, FXYD5, FXYD6, GAD2, GAPDH, GBP1, GBP2, GBP4, GBP5, GDF15, GGH, GHRH, GNAQ, GNG3, GNG8, GNL3, GOLGB1, GOLIM4, GPATCH4, GPC3, GPX1, GPX2, GPX3, GRM8, GRP, GSTK1, GSTP1, H1-1, H1-4, H3-3B, HAGH, HAPLN1, HELLS, HERPUD1, HES1, HES6, HINT1, HLA-A, HLA-B, HLA-C, HLA-DMA, HLA-DPA1, HLA-DRA, HLA-DRB1, HLA-DRB5, HLA-E, HLA-F, HMGA1, HMGB2, HMGCS1, HMGN5, HNRNPL, HOPX, HOXB2, HOXC9, HS3ST1, HSBP1, HSD17B13, HSP90AA1, HSPA1A, HSPA2, HSPA5, HSPA9, HSPB1, HSPBP1, HSPD1, HSPH1, HTATSF1, ICA1, ID1, ID2, ID3, ID4, IDH2, IDO1, IFI16, IFI27, IFI27L2, IFI30, IFI6, IFITM1, IFITM3, IFT25, IGFBP2, IGFBP3, IGFBP5, IGFBPL1, IGLL5, IL32, IMP4, INA, IRAG2, ISG15, ISL1, ITGB1, ITM2B, ITM2C, ITSN2, IVNS1ABP, JAKMIP2, JCHAIN, JHY, JPT1, KCNA1, KDR, KIF1A, KIF22, KIT, KLF4, KLF5, KLF6, KLK11, KLK12, KNSTRN, KPNA3, KRT17, KRT18, KRT19, KRT6A, KRT7, KRT8, LANCL2, LAPTM4A, LAPTM4B, LCN15, LCN2, LDHA, LDHB, LGALS1, LGALS3, LHFPL6, LHX2, LIMCH1, LITAF, LMNA, LMO2, LMO3, LRATD1, LRRC26, LRRFIP1, LTF, LY6E, LY6H, LYPLA1, LYZ, MACF1, MAGEA3, MAL, MAP1B, MAPK13, MBIP, MBP, MCTP1, MDH2, MDK, MED10, MEF2A, MEST, MFAP2, MFSD2A, MGLL, MGST1, MKI67, MNAT1, MPG, MPP1, MRFAP1, MRPL1, MRPL51, MRPS30, MS4A8, MSRA, MT1E, MT1F, MT1G, MT2A, MTUS1, MYB, MYC, MYCL, MYL12A, MYLIP, MYLK, MYO3A, NALF1, NARS2, NAXE, NCOA7, NDRG1, NDUFA5, NDUFA9, NDUFB1, NDUFB10, NDUFB4, NDUFS2, NEB, NEDD9, NEFM, NELL1, NEUROD1, NFIA, NFIB, NGDN, NIBAN1, NICOL1, NIPBL, NKX2-2, NMU, NNAT, NOL4L, NPC2, NPDC1, NPPA, NPTX1, NPY, NR0B2, NR2F1, NR4A1, NR4A2, NRCAM, NREP, NRP2, NRXN1, NSG1, NT5C3A, NTHL1, NTS, NUF2, NUP210, NUPR1, NUPR2, NUSAP1, OCIAD2, ONECUT2, OR51E1, OS9, OXT, P4HB, PABPC4, PAICS, PAM, PARP14, PARP9, PARVG, PBK, PCBP4, PCCA, PCDH17, PCDH9, PCLAF, PCM1, PCP4, PCSK1, PCSK1N, PCSK2, PDCD6, PDIA6, PDK4, PDXDC1, PEBP1, PEG10, PEMT, PERP, PEX5L, PFN1, PGF, PHACTR3, PHLDA2, PHYHD1, PIMREG, PKIB, PKM, PLA2G2A, PLAAT4, PLAC8, PLEKHA1, PLEKHB1, PLGRKT, PLIN2, PLLP, PLPP2, PLS3, PLTP, PMAIP1, PMEPA1, PNP, POLR2B, POLR2J, POLR2K, POLR3K, POMC, PON3, POU2AF3, PPA2, PPARGC1A, PPAT, PPIE, PPP1R17, PPT1, PRAME, PRDX1, PRDX4, PRDX5, PRKRA, PRL, PROX1, PRSS8, PSAP, PSENEN, PSMB10, PSMB8, PSMB9, PSMC1, PSMC6, PSMD11, PSMD4, PSMG1, PTH2, PTMS, PTN, PTP4A3, PTPN1, PTTG1, QPCT, RAB11FIP1, RAD21, RALYL, RAN, RANBP1, RARRES2, RASL11B, RASSF6, RBM38, RBM8A, RBP1, RBP7, RCN1, REV3L, REXO2, RGS2, RGS4, RHBDF1, RHOBTB3, RIGI, RIPPLY3, RLF, RND3, RNF149, ROBO1, RPL11, RPL13, RPL14, RPL22L1, RPL26, RPL3, RPL31, RPL35, RPL36A, RPL37, RPL37A, RPL39, RPL4, RPL6, RPL7A, RPLP0, RPLP1, RPS12, RPS14, RPS27A, RPS27L, RPS3, RPS4X, RPS4Y1, RPS7, RPSA, RTL8C, RTN1, S100A10, S100A11, S100A14, S100A16, S100A2, S100A6, S100A9, SAA1, SAA2, SAFB2, SARDH, SAT1, SCG2, SCGB1A1, SCGB3A1, SCGB3A2, SCGN, SCN2A, SCN3A, SCNN1A, SDC1, SDHA, SEC11C, SELENOW, SERP1, SERPING1, SET, SFTPA1, SFTPB, SFTPC, SGCB, SGCE, SGK1, SH3BGRL, SH3TC1, SHISA2, SIGIRR, SIM1, SINHCAF, SIX1, SKAP1, SLC17A6, SLC25A3, SLC34A2, SLC7A2, SLC9D1, SLCO3A1, SLF1, SLFN11, SLFN13, SLIT2, SLPI, SMAD9, SMARCA1, SMC2, SMC3, SMIM22, SMN1, SMS, SMYD3, SNAPC1, SNRNP25, SNRPE, SNX29, SNX6, SOX1, SOX4, SPAG1, SPAG11B, SPOCK3, SPRR1B, SPRR2A, SPRR2D, SRD5A3, SRP72, SRRM4, SSNA1, SSR3, SST, SSTR2, ST18, ST6GALNAC5, STAT1, STC1, STK11IP, STMN2, STMP1, STOM, STRAP, SUB1, SUPT16H, SYNGR2, SYNGR4, SYT4, TAC3, TACSTD2, TAGLN2, TAGLN3, TAP1, TBCD, TCEAL2, TCEAL7, TCF4, TCIM, TENT5A, TESC, TET1, TFF3, TFG, TM4SF1, TMEM165, TMEM176A, TMEM176B, TMPRSS3, TMSB15A, TMSB4X, TNNT1, TPI1, TPM2, TPPP3, TPT1, TRA2B, TRIT1, TRMT9B, TRPM8, TSC22D1, TSPAN1, TSPAN3, TSPAN8, TSPO, TSTD1, TUBA1C, TUBB3, TUBB4B, TXN, TXNL4A, UBB, UBD, UBE2C, UBE2L6, UBXN2B, UCHL1, UCP2, UFC1, UQCRB, UQCRQ, UTRN, UVSSA, VAMP8, VDAC1, VEGFA, VPS28, VPS35, WDR72, WFDC2, WNT11, XAF1, XBP1, ZBTB35, ZC2HC1A, ZFP36, ZMPSTE24, ZNF706

Column: 41392_2022_1150_MOESM13_ESM.xlsx-Table_S4-Unnamed_1
Caption: signaling via NF-κB, EMT, KRAS signaling up, and hypoxia (Fig. 3c and Supplementary Table **S4**)  Supplementary Table S4
Genes (1685): A2M, AADACL2, ABCA13, ABCC2, ABHD12B, ABRA, ABTB3, ACER2, ACO1, ACOX1, ACTG2, ACTL10, ACTN2, ACTR3B, ADA, ADAM28, ADAMTS1, ADAMTS14, ADAMTS18, ADAMTS2, ADAMTS6, ADAMTS9, ADCY1, ADGB, ADIRF, ADM, ADRA2A, AFM, AGFG1, AGPAT3, AGR2, AGR3, AGRP, AGT, AGXT, AHNAK, AHNAK2, AJUBA, AK2, AK9, AKAP12, AKAP14, AKNAD1, AKR1C1, AKR1C2, ALCAM, ALDH1A1, ALDH1A2, ALDH3A1, ALDH3B2, ALKAL1, ALLC, ALOX12B, ALPL, ALX1, AMBP, AMER1, AMER2, AMIGO2, AMZ1, ANGPT2, ANGPTL4, ANKRD18B, ANKRD2, ANKRD22, ANKRD66, ANP32E, ANTXRL, ANXA1, ANXA2, ANXA3, ANXA4, APLF, APOA5, APOBEC1, APOBEC3A, APOBEC3D, APOBEC4, APOD, APOL1, APOL3, APOL6, AQP3, ARB2A, ARG1, ARG2, ARHGAP11A, ARHGAP18, ARHGAP19, ARHGAP22, ARHGAP29, ARHGAP45, ARHGAP6, ARHGEF10, ARID5A, ARID5B, ARL6IP1, ARMC3, ARNT2, ARPP21, ART3, ASB2, ASCL1, ASCL2, ASF1B, ASPHD2, ASPM, ASPN, ASS1, ASTN1, ATAD2, ATF3, ATF5, ATF7IP2, ATP12A, AURKA, AURKB, AVIL, AVP, AVPI1, AWAT1, AZGP1, AZIN2, B2M, B4GALT1, BACE2, BAG3, BAHCC1, BAHD1, BATF, BATF2, BBOX1, BCHE, BCL11A, BDNF, BEND6, BHLHE40, BIK, BIRC3, BIRC5, BLVRB, BMP3, BMP5, BMP6, BMP7, BMX, BNIP3, BNIP5, BNIPL, BPIFA1, BPIFA2, BPIFB1, BRCA2, BRD10, BRDT, BRINP2, BST2, BTBD16, BTN1A1, BTN3A1, BTN3A2, BTNL8, BUB1, C11orf97, C16orf89, C19orf81, C2, C22orf15, C22orf23, C2CD4A, C6, C6orf118, C6orf58, C7orf57, C8orf58, C9orf153, CA12, CA4, CA5A, CA9, CABCOCO1, CABP1, CABYR, CACNB1, CALB1, CALB2, CALCA, CALCB, CALD1, CALHM3, CALHM6, CALML3, CALML5, CALR3, CALY, CAMK2B, CAP1, CAPN12, CAPN6, CAPS, CAPSL, CASP10, CASTOR1, CATSPERD, CAVIN2, CAVIN3, CBL, CBLN2, CC2D2A, CCDC13, CCDC141, CCDC146, CCDC152, CCDC160, CCDC17, CCDC170, CCDC18, CCDC39, CCDC60, CCDC68, CCDC7, CCDC71, CCDC78, CCK, CCL2, CCL20, CCL21, CCL25, CCL26, CCL28, CCL4, CCL5, CCN2, CCN4, CCNA1, CCNA2, CCNB1, CCNB2, CCND1, CCR3, CCT3, CD164L2, CD177, CD274, CD44, CD55, CD70, CD74, CD79A, CD82, CD9, CDA, CDC14A, CDC20, CDC25C, CDC42BPG, CDCA2, CDCA3, CDCA5, CDCA8, CDH11, CDH5, CDH7, CDHR4, CDK1, CDK6, CDKAL1, CDKL2, CDKN1C, CDKN2D, CDKN3, CEACAM5, CEACAM6, CEBPD, CENPA, CENPE, CENPF, CENPN, CENPU, CENPW, CEP135, CEP55, CEP85L, CERS3, CES1, CFAP100, CFAP107, CFAP126, CFAP144, CFAP161, CFAP210, CFAP263, CFAP276, CFAP300, CFAP43, CFAP45, CFAP46, CFAP47, CFAP52, CFAP53, CFAP69, CFAP77, CFAP90, CFAP95, CFAP96, CFB, CFH, CFI, CFP, CGA, CGB2, CHCHD6, CHCT1, CHD5, CHDH, CHGA, CHGB, CHL1, CHRDL1, CHRNA9, CHST9, CIB1, CIBAR2, CIMAP1B, CIMAP3, CIMIP1, CIMIP6, CITED1, CKAP2, CKAP2L, CKAP5, CKM, CKS1B, CKS2, CLC, CLCF1, CLDN1, CLDN10, CLDN23, CLDN25, CLDN4, CLDN5, CLDN8, CLDN9, CLDND2, CLEC10A, CLEC1B, CLEC5A, CLIC2, CLIC3, CLMB, CLOCK, CLPSL2, CLSPN, CLTRN, CLU, CLVS2, CLXN, CNMD, CNN2, CNNM1, CNRIP1, CNTN1, CNTN2, CNTN3, CNTNAP4, COL14A1, COL17A1, COL19A1, COL1A1, COL1A2, COL21A1, COL24A1, COL2A1, COL4A5, COL6A1, COL6A2, COL9A2, COLEC11, COLEC12, CORO6, COX4I2, COX7A1, COX8C, COXFA4L2, COXFA4L3, CP, CPLX3, CPM, CR1L, CRABP1, CRABP2, CREB3L1, CREG1, CRH, CRHBP, CRIP1, CRISP3, CRTAM, CRYAB, CRYBA2, CRYGS, CRYM, CSAG1, CST1, CST6, CTAGE8, CTLA4, CTNNA2, CTRC, CTSC, CTSH, CTSS, CTTNBP2, CTXN2, CUL7, CX3CR1, CXCL1, CXCL10, CXCL11, CXCL13, CXCL14, CXCL17, CXCL2, CXCL3, CXCL5, CXCL6, CXCL8, CXCL9, CYB5D2, CYB5R2, CYP2B6, CYP2C18, CYP2F1, CYP4B1, CYP4F12, CYSLTR1, CYTL1, DAPL1, DAPP1, DAW1, DBF4, DBH, DCC, DCUN1D4, DCX, DDC, DDI2, DEFA4, DEFB1, DEGS2, DENND2C, DEPDC1, DEPP1, DES, DHFR, DHRS2, DHRS9, DIO2, DIRAS3, DLEC1, DLGAP2, DLGAP5, DLK1, DLX1, DLX5, DMBT1, DMKN, DNAAF1, DNAAF11, DNAAF6, DNAH12, DNAH5, DNAH8, DNAH9, DNAI3, DNAI4, DNAJB1, DNAJB13, DNAJC12, DNMT3L, DPP4, DPYSL3, DRC1, DRC11, DRC12, DRC7, DRC9, DSC2, DSCAM, DSG2, DSG3, DST, DTHD1, DUSP2, DUSP23, DYDC1, DYNC2I1, DYNLRB2, DYNLT4, DZIP1L, E2F7, ECEL1, ECM1, ECRG4, ECT2, EDIL3, EDN1, EDN2, EDNRB, EEF1AKMT1, EFHB, EFNA1, EFNA2, EFNA4, EGFL6, EGR1, EGR2, EGR3, EGR4, EHF, ELF3, ELF5, ELL2, ELP5, EMID1, EML6, EMX2, EN1, ENC1, ENKUR, ENPEP, ENPP6, ENTPD3, EPAS1, EPB41L2, EPGN, EPHA2, EPHA6, EPPIN, EPSTI1, ERICH3, ERICH5, ERLN, ERP27, ESCO2, ESM1, ESR1, ETS1, ETS2, ETV7, EVL, EXPH5, FABP12, FABP6, FABP7, FAM110B, FAM110D, FAM111A, FAM111B, FAM133A, FAM13A, FAM177B, FAM178B, FAM181A, FAM184A, FAM193A, FAM216B, FAM237A, FAM81B, FAT3, FBLN5, FBN2, FBXL7, FBXO36, FBXO43, FBXO5, FBXW12, FCN3, FERMT2, FETUB, FGF17, FGF20, FGFBP1, FGFR1, FGL1, FHAD1, FHL2, FIBIN, FILIP1, FILIP1L, FLACC1, FMO2, FN1, FNDC11, FNDC5, FOLR1, FOS, FOSB, FOXA2, FOXA3, FOXC1, FOXI1, FOXK1, FOXO1, FOXQ1, FREM2, FRMD4B, FRZB, FSCB, FST, FSTL5, FUT1, FUT2, FUT3, FXYD3, FXYD5, FYCO1, G0S2, G2E3, GABRP, GAL, GAP43, GAS2L3, GBP1, GBP2, GBP3, GBP4, GBP5, GCHFR, GDA, GDF15, GEM, GFI1, GFI1B, GHRH, GJB3, GJB4, GLI3, GLIPR1, GLIPR2, GLRX, GLYATL1, GLYATL2, GMPR, GNAL, GNAQ, GNG8, GNRH2, GNRHR, GP2, GPATCH4, GPC3, GPR135, GPRASP2, GPRASP3, GPRC5A, GPRIN3, GPX2, GPX3, GREP1, GRHL3, GRIN3A, GRM3, GRP, GSDME, GSN, GSTA1, GSTK1, GSTO2, GSTP1, GSTT1, GTSE1, GTSF1, GUCY1A1, GULP1, GXYLT2, GZMK, H1-1, H1-2, H1-3, H1-4, H1-5, H2AC12, H2AC13, H2AC14, H2AC16, H2AC17, H2AC20, H2AC6, H2AC8, H2AJ, H2BC11, H2BC12, H2BC14, H2BC18, H2BC21, H2BC5, H2BC9, H3C1, H3C3, H3C4, H3C8, H4C13, H4C3, H4C4, HAMP, HAND1, HAND2, HAPLN1, HAPLN3, HAPLN4, HBA1, HBA2, HBEGF, HBG1, HBG2, HBQ1, HCK, HCN1, HELT, HERC5, HES1, HES2, HES4, HEY1, HHIPL1, HIF3A, HILPDA, HJURP, HLA-A, HLA-B, HLA-C, HLA-DMA, HLA-DMB, HLA-DPA1, HLA-DPB1, HLA-DQB1, HLA-DRA, HLA-DRB1, HLA-DRB5, HLA-E, HLA-F, HMGA1, HMGB1, HMGB2, HMGCS1, HMMR, HOATZ, HOPX, HOXA13, HOXC12, HOXC9, HPCAL4, HPSE, HRH3, HRK, HS3ST1, HS3ST2, HS6ST3, HSD17B2, HSP90B1, HSPA1A, HSPA5, HSPA6, HSPB1, HSPB9, HTR1D, HTR3A, HYDIN, IBSP, ICAM1, ICAM4, ID1, ID2, ID3, IDI2, IDO1, IER3, IFI16, IFI27, IFI35, IFI44, IFI44L, IFI6, IFIT1, IFIT2, IFIT3, IFITM1, IFITM2, IFITM3, IFTAP, IGF1, IGFBP1, IGFBP2, IGFBP3, IGFBP5, IGFBP7, IGFBPL1, IGFL1, IGFL2, IGLL5, IGSF3, IL10, IL12RB2, IL15RA, IL17A, IL17C, IL1RAP, IL1RN, IL24, IL32, IL33, IL37, IL7R, IMP4, INCENP, INHBA, INHBB, INTS6, IQGAP2, IQUB, IRAG2, IRF1, IRF7, IRF8, ISG15, ITGA2, ITGA4, ITGB8, ITIH2, ITIH6, ITLN1, ITLN2, ITPKC, ITSN2, IVL, IVNS1ABP, IZUMO4, JAG1, JCAD, JCHAIN, JPH4, KAZALD1, KCNA1, KCNC2, KCND2, KCNE2, KCNK17, KCNMB4, KCNQ2, KCNQ5, KCNRG, KCNS2, KCTD1, KCTD11, KCTD12, KDR, KIAA1210, KIAA2012, KIF11, KIF14, KIF15, KIF20A, KIF20B, KIF23, KIF2C, KIF4A, KL, KLF1, KLF15, KLF4, KLF5, KLHDC1, KLHL17, KLHL31, KLHL35, KLHL36, KLHL41, KLK11, KLK12, KNL1, KNSTRN, KPNA2, KREMEN2, KRT13, KRT14, KRT15, KRT16, KRT17, KRT19, KRT20, KRT222, KRT23, KRT3, KRT4, KRT5, KRT6A, KRT6B, KRT7, KRT75, KRT81, KRTAP12-1, KRTAP17-1, LACC1, LAMA3, LAMB3, LAMP3, LAP3, LAYN, LBH, LCN15, LCN2, LDB2, LDHA, LDLRAD1, LGALS1, LGALS14, LGALS3, LGR5, LGSN, LHFPL1, LHX6, LIMCH1, LIN28B, LINGO1, LIPH, LMNA, LMO3, LMO7, LOX, LOXL1, LPA, LPL, LRAT, LRFN3, LRG1, LRMDA, LRP1B, LRRC18, LRRC23, LRRC26, LRRC46, LRRC73, LRRIQ1, LRRN3, LRTM3, LTB, LTB4R2, LVRN, LXN, LY6E, LY6G6D, LY6H, LY96, LYG2, LYL1, LYZ, MAD2L1, MAGEA3, MAGEC2, MAL, MAOB, MAP3K8, MAP6, MAP6D1, MAP7D2, MAP7D3, MAPK4, MARVELD1, MAST4, MATN4, MCM3, MCTP1, MCTS2, MDFI, MDGA2, MDK, MEF2C, MEI1, MEIOB, MEOX2, METRNL, MFAP3L, MFAP4, MFSD2A, MGP, MGST1, MINDY4, MIS18BP1, MKI67, MLKL, MME, MMP10, MMP7, MND1, MNMIP1, MNS1, MOCOS, MORN5, MS4A1, MS4A15, MS4A8, MSH4, MSLN, MSMB, MSRA, MT1E, MT1F, MT1G, MT1H, MT1M, MT1X, MT2A, MTUS1, MUC12, MUC13, MUC20, MUC4, MUC5B, MUCL1, MX1, MXD3, MYB, MYBL1, MYC, MYCBPAP, MYCL, MYCN, MYH7B, MYLIP, MYO10, MYOF, MZB1, MZT1, NAP1L3, NAP1L5, NAT2, NCAPH, NCOA7, NCOR2, NDC80, NDNF, NDRG1, NDRG2, NEB, NECTIN3, NEDD9, NEFM, NEK10, NEK2, NEUROD1, NEUROD6, NFE2L3, NFKBIA, NFKBIZ, NHERF1, NINJ2, NKG7, NKX2-2, NKX2-5, NKX6-2, NKX6-3, NLRP14, NMB, NMBR, NME5, NMNAT2, NMU, NNAT, NOC3L, NOS2, NPFFR2, NPHP1, NPHP3, NPPA, NPPB, NPTX1, NPW, NPY, NPY1R, NR0B2, NR2F1, NR4A1, NR4A2, NR4A3, NREP, NRN1, NRP1, NRP2, NRTN, NSG2, NTHL1, NTS, NUF2, NUPR1, NUSAP1, OAS1, OAS2, OASL, OBP2B, ODAD2, OLFM1, OPRK1, OR14A16, OR2B6, OR51E1, OR51E2, OSGIN1, OSMR, OSR1, OTOR, OVOL3, OXT, OXTR, PABPC4, PADI1, PAICS, PAK1IP1, PALMD, PARD3B, PARM1, PARP14, PARP9, PATE2, PAX3, PBK, PBOV1, PCCA, PCDH12, PCDH17, PCDH7, PCDH8, PCDH9, PCDHA10, PCDHB1, PCDHB4, PCK1, PCLAF, PCOLCE2, PCP4, PCP4L1, PCSK1, PCSK1N, PDE1A, PDE4B, PDE4D, PDE6G, PDGFA, PDGFRB, PDK4, PDLIM2, PDZRN4, PEG10, PEG3, PEMT, PENK, PFN4, PGBDF, PHF10, PHF21B, PHKA1, PHLDA1, PHLDA2, PHYHD1, PI3, PID1, PIERCE1, PIGR, PIH1D2, PIMREG, PIP, PIP5K1B, PIPOX, PKD1L3, PKP1, PLA2G10, PLA2G12B, PLAAT3, PLAAT4, PLAC1, PLAC8, PLAU, PLAUR, PLB1, PLEKHA4, PLEKHD1, PLEKHG7, PLEKHH2, PLGRKT, PLK1, PLN, PLP1, PLSCR1, PLSCR2, PLTP, PLXNA4, PMEPA1, PNLDC1, PNMT, PNOC, POLH, POLQ, POLR2J3, POMC, PON1, POPDC3, POU2AF2, POU2AF3, POU2F3, PPARGC1A, PPIC, PPIE, PPP1R13L, PPP1R14A, PPP1R17, PPP1R1A, PPP1R3G, PPP1R42, PPP3R2, PPT1, PRAC2, PRAP1, PRC1, PRDM12, PRDM5, PRDM6, PRKCB, PRL, PRODH2, PROSER2, PRR11, PRR18, PRRX1, PRSS1, PRSS21, PRSS23, PRSS3, PRSS50, PSCA, PSMB10, PSMB8, PSMB9, PSMC3IP, PSORS1C1, PSRC1, PTGER1, PTGES, PTGR1, PTH2, PTHLH, PTN, PTPRE, PTTG1, PURG, PUS1, PYCARD, PYGM, PZP, QRFPR, RAB11FIP1, RAB21, RARRES1, RARRES2, RASSF6, RASSF9, RBL1, RBM24, RBM38, RBP4, RBP7, RBPMS2, RCAN1, RCAN2, RCN1, RDH10, REC114, REEP4, REM1, RERGL, RETNLB, RETREG2, RFLNB, RFPL2, RFTN1, RGS1, RGS13, RGS16, RGS2, RGS22, RGS4, RGS6, RHOV, RIGI, RIIAD1, RIPK2, RIPOR2, RLF, RLN1, RLN2, RNASE1, RNASE4, RNASEH2B, RND3, RNF148, RNF149, RNF186, RNF224, RNF32, ROBO1, ROBO2, ROPN1L, RP1, RPP40, RRAD, RRM2, RSPH1, RSPH4A, RSPH9, RTL1, RTL9, RTP4, RUNDC3B, RXRA, S100A10, S100A11, S100A16, S100A2, S100A4, S100A6, S100A8, S100A9, S100P, SAA1, SAA2, SACK1D, SACK1G, SAMD13, SAMD9, SAMD9L, SAMHD1, SAT1, SCD5, SCEL, SCG2, SCG5, SCGB1A1, SCGB1D2, SCGB2A1, SCGB2B2, SCGB3A1, SCGB3A2, SCGN, SCN2A, SCN3A, SCN3B, SCN9A, SCNN1G, SDF2L1, SECTM1, SEMA3E, SEMA5B, SERPINA1, SERPINA6, SERPINB1, SERPINB3, SERPINB4, SERPINB5, SERPINB6, SERPINB7, SERPINE1, SERPING1, SERPINH1, SFRP1, SFTPA1, SFTPA2, SFTPB, SFTPC, SGK1, SGO2, SH2D6, SH3GL3, SHISAL2A, SHISAL2B, SHOX2, SIK1, SIM1, SIPA1L2, SLC14A1, SLC16A9, SLC17A4, SLC1A3, SLC22A4, SLC22A9, SLC25A34, SLC25A45, SLC26A2, SLC2A1, SLC2A3, SLC2A7, SLC30A3, SLC34A2, SLC35F3, SLC44A4, SLC45A1, SLC4A9, SLC5A11, SLC6A14, SLC7A2, SLC7A8, SLC8A2, SLF1, SLIT2, SLITRK4, SLITRK6, SLPI, SMAD9, SMC1B, SMC2, SMC4, SMIM10L2A, SMIM31, SMIM5, SMOC1, SNTN, SNX32, SOCS3, SORBS1, SORCS2, SORCS3, SORL1, SOSTDC1, SOX1, SOX14, SOX2, SOX9, SP100, SP110, SP140L, SP8, SPA17, SPACA9, SPAG1, SPAG11B, SPAG17, SPAG6, SPAG8, SPARC, SPARCL1, SPART, SPATA21, SPATA4, SPATS1, SPC25, SPDEF, SPDL1, SPEF2, SPIB, SPINK2, SPINK8, SPMIP6, SPOCK3, SPON2, SPRR1A, SPRR1B, SPRR2A, SPRR2D, SPRR2E, SPRR2F, SPRR3, SPRY1, SRD5A2, SRD5A3, SRGN, SRRM4, SSH1, SSPN, SST, ST6GALNAC3, STAT1, STC1, STK11IP, STMN2, STMN4, STMND1, STOM, STOML3, STXBP5, SUCNR1, SUGCT, SULT1C2, SULT1E1, SYNE1, SYT4, SYT8, TAC3, TACC1, TACC3, TACSTD2, TAFA1, TAGLN2, TAL2, TAP1, TAS1R1, TAS2R31, TBC1D32, TBC1D9, TBX1, TBX21, TBX3, TCEA3, TCEAL2, TCEAL5, TCEAL7, TCHH, TCIM, TDRD5, TDRD6, TEKT1, TENM2, TENT5A, TENT5B, TEX101, TEX14, TEX46, TFAP2B, TFAP2D, TFF1, TFF3, TGM3, THRB, THSD4, TIGD4, TIMP1, TIPE1, TK1, TLR1, TLR3, TLR5, TLR6, TM4SF1, TM4SF18, TM4SF4, TMC2, TMC5, TMED8, TMEM106A, TMEM121B, TMEM140, TMEM154, TMEM165, TMEM176A, TMEM176B, TMEM190, TMEM213, TMEM233, TMEM265, TMEM37, TMEM54, TMPRSS11D, TMPRSS11E, TNF, TNFAIP3, TNFRSF11B, TNFRSF12A, TNFRSF13C, TNFRSF18, TNFRSF1B, TNFSF10, TNFSF8, TNNT1, TNS4, TOP2A, TOR4A, TPM2, TPPP3, TPRG1, TPX2, TRDMT1, TREM1, TRH, TRIB1, TRIB3, TRIM22, TRIM49, TRIM5, TRIM56, TRIT1, TRMT9B, TROAP, TRPM8, TRPS1, TSC22D1, TSGA10IP, TSNAXIP1, TSPAN1, TSPAN14, TSPAN17, TSPAN19, TSPAN7, TSPAN8, TTC16, TTC29, TTC9B, TTK, TTLL4, TTN, TTR, TUBA1C, TUBA4B, TWIST1, TXLNB, TYRO3, UBD, UBE2C, UBE2L6, UCN, UFC1, UGT2A1, ULBP1, ULBP2, UPK1B, UPP1, USP27X, UTRN, UVSSA, VAMP5, VCAN, VEGFA, VGLL1, VIM, VMO1, VNN1, VPREB3, VRTN, VSIG10L, VSNL1, VSTM2L, VTCN1, VTN, VWA3A, VWA3B, VWF, WARS1, WASF3, WDR24, WDR38, WEE2, WFDC1, WFDC2, WFDC3, WFIKKN1, WNK4, WNT4, WNT5A, WWTR1, XAF1, XBP1, XKR4, XKR6, XKRX, YBX3, ZBBX, ZC3H12B, ZC3H12C, ZCCHC9, ZCWPW2, ZFHX3, ZFP36, ZFP36L1, ZFP57, ZG16, ZMPSTE24, ZMYND10, ZNF165, ZNF215, ZNF233, ZNF322, ZNF367, ZNF474, ZNF48, ZNF674, ZNF699, ZNF750, ZNF879
